Paper: PMC12738435
Source: Rummagene, which extracts columns of genes from supplementary tables. Genes are given as human symbols even where the study used another organism, and not in the table's order.

Column: 262_2025_4271_MOESM3_ESM.xlsx-Supplementary_Table_1-Supplementary_Table_1_Protein_identification_and_annotation_for_the_Olink_Target_96_Immuno-Oncology_panel
Genes (72): ADA ADGRG1 ANGPT1 ANGPT2 ARG1 CA9 CCL17 CCL19 CCL20 CCL23 CCL3 CCL4 CD244 CD27 CD28 CD4 CD40 CD5 CD70 CD83 CD8A CRTAM CX3CL1 CXCL1 CXCL10 CXCL11 CXCL12 CXCL13 CXCL5 CXCL8 CXCL9 DCN EGF FASLG FGF2 GZMA GZMB GZMH HGF ICOSLG IL10 IL12RB1 IL13 IL15 IL18 IL2 IL33 IL4 IL5 IL6 IL7 KIR3DL1 KLRD1 LAG3 LAMP3 MMP12 MMP7 NCR1 NOS3 PDCD1 PGF PTN TEK TNF TNFRSF12A TNFRSF21 TNFRSF4 TNFRSF9 TNFSF10 TNFSF12 TNFSF14 VEGFA

Column: 262_2025_4271_MOESM3_ESM.xlsx-Supplementary_Table_1-Unnamed_2
Genes (90): ADA ADGRG1 ANGPT1 ANGPT2 ARG1 CA9 CASP8 CCL13 CCL17 CCL19 CCL2 CCL20 CCL23 CCL3 CCL4 CCL7 CCL8 CD244 CD27 CD274 CD28 CD4 CD40 CD40LG CD5 CD70 CD83 CD8A CRTAM CSF1 CX3CL1 CXCL1 CXCL10 CXCL11 CXCL12 CXCL13 CXCL5 CXCL8 CXCL9 DCN EGF FASLG FGF2 GZMA GZMB GZMH HGF HMOX1 ICOSLG IFNG IL10 IL12RB1 IL13 IL15 IL18 IL1A IL2 IL33 IL4 IL5 IL6 IL7 KDR KIR3DL1 KLRD1 LAG3 LAMP3 LGALS1 LGALS9 MMP12 MMP7 MUC16 NCR1 NOS3 PDCD1 PDCD1LG2 PDGFB PGF PTN TEK TGFB1 TNF TNFRSF12A TNFRSF21 TNFRSF4 TNFRSF9 TNFSF10 TNFSF12 TNFSF14 VEGFA
